Paper: PMC7090643
Gene lists read by software from the paper's tables and supplementary files (Rummagene). Names were converted to human gene symbols, whatever the organism studied; row order is not kept.

Column: 12016_2013_Article_8368.nxml--Gene
Caption: under investigation, nine of which localized to genes coding for mediators of innate immunity [34**6**]  Genes and polymorphisms associated with increased or protective effects on severe RSV infectionVDRJUNc.750G-AIFNA5c.453C-TNOS2AC2757G-AFCER1Ac. -66T-CIFNGADAM33c.2241-410A-GIL27C3TGFBR1IFNA13c. -603C-TIL1RNIFNAR2TLR4IL-18CCL5The promoter polymorphisms −403 G/A, −28 C/G and the intronic polymorphism In1.1 T/C in Japanese patients hospitalized with RSV bronchiolitis and controls showed a protective effect of the A allele and the A-containing genotypes of −403 G/A, the G allele and G-containing genotypes of −28 C/G, and the C allele and C-containing genotypes of In1.1 T/C.IL-4 or IL4RGlu400Ala (in IL4R)IL-13IL-8Lys69GlnIL10
Genes (18): ADAM33 C3 CCL5 FCER1A IFNA13 IFNA5 IFNAR2 IFNG IL10 IL13 IL18 IL1RN IL27 JUN NOS2 TGFBR1 TLR4 VDR
